Source: Rummagene, which extracts columns of genes from supplementary tables. Genes are given as human symbols even where the study used another organism, and not in the table's order.

Genes (19): STK24, SEPTIN9, GPSM1, MAT2B, HSBP1, TPM3, HNRNPH1, PRMT1, CLUH, EPB41L1, MECP2, EPB41L3, HNRNPU, LIMS1, NEDD4, DUT, HDGF, ACOT7, IDI1
Column: LSA-2023-01972_TableS5.xlsx-24_noncanonical_Nt-proteoforms-Unnamed_3; LSA-2023-01972_TableS5.xlsx-24_noncanonical_Nt-proteoforms-Unnamed_5

Genes (24): HSBP1, TRAFD1, STIP1, AIDA, SCARB1, ANXA5, CUEDC1, HSP90AB1, CACNA2D1, PKM, PSMB5, RPL11, DNAJB6, HSP90AA1, PPIA, PPIL1, MLF2, RPS3, CHMP2B, VCP, ZCCHC3, SLC19A1, RAP2A, PABPC1
Column: LSA-2023-01972_TableS7.xlsx-AIMP1_FL_vs_PR-Unnamed_2

Genes (126): VAMP3, PSMD1, ATIC, RAB9A, UBA1, STX4, TUBB, DNM1L, MYL6, NANS, CPNE2, YWHAZ, PNN, PRDX1, CPNE8, PSMC2, MAP7D3, FAF1, EIF3I, PSMC1, TUBA1B, EDIL3, PSMD11, PDCD4, MYH9, CD47, CAPN7, PRNP, MLF2, RACK1, VARS1, HSP90AA1, PSMD14, DYNC1LI1, STRAP, BSG, SERINC1, RPL9, RPL27A, FUBP3, BAG5, MFGE8, PSMD2, DNAJB1, MCM4, GRWD1, RPS13, HSP90AB1, PSMC6, PSMD3, SLC3A2, AURKB, WDR77, TFRC, CCAR2, USP25, SLC1A5, ZC3HAV1, EIF3E, SCAMP3, TRIM28, PSMA6, ATP1A1, SNRNP200, GEMIN4, PSMD6, PKM, DNAJC7, RPS3, RANBP1, COPB1, TUBB4B, RPS9, HSPA8, STAM2, TSPAN6, SLC12A2, PSMB4, COPA, PSMD7, UBXN1, PSMD13, PACSIN3, PEF1, IST1, PDCD6IP, TARDBP, IGSF8, DSG2, UBE3A, TRIM32, ASNS, CHMP2A, MOV10, CHMP1B, PSMC4, RPL18A, APOC3, ABCE1, VPS4A, SH3GL1, STAM, DHX9, RPS2, CCT4, LARS1, BROX, CDK1, HNRNPM, ITGB1, SDCBP, WDR6, MYH10, UPF1, SRP14, YBX1, PSMC3, IRS4, PTGFRN, PSMC5, RPS10, NAA15, PSMD12, PRMT5, DNAJB6, MCM7
Column: LSA-2023-01972_TableS7.xlsx-CACYBP_FL_vs_PR-Unnamed_2

Genes (40): DDX20, GPX3, SLC7A2, HSPA8, IST1, FYN, RBM8A, SDCBP, GNAI2, YWHAE, RPL4, FAF1, PEF1, UPF1, STUB1, YWHAZ, UEVLD, CACNA2D1, MOV10, IGF2BP1, GANAB, SPATS2, TRAFD1, RPL7, DNAJB6, CPNE8, VPS37D, CNP, PNN, PSMD14, ZC3HAV1, YBX1, STX7, EFNB1, SLC12A2, TRA2B, DNM1L, NOTCH2, MLF2, PSMA1
Column: LSA-2023-01972_TableS7.xlsx-CAPRIN1_FL_vs_PR-Unnamed_2

Genes (127): LMAN2, SLC44A1, PHGDH, PSMA5, PDCD6, PPIL1, YKT6, TXNL1, PSMB5, RAD23A, ARF4, PSMD11, TTYH3, PSMD14, RPSA, PSMC2, SLC1A3, KIF23, STUB1, DNAJB6, PSMA7, PSMD1, TRIM32, PTGFRN, MSN, CPNE2, CNP, VIM, PSMA2, PSMD6, BROX, RAC1, UCHL5, RPL5, DNAJB5, RAB10, PSMA3, MLF2, DNAJB4, MCM4, FAF1, MYH9, ANXA11, PDCD6IP, HSP90AA1, PABPC1, YBX1, RAB7A, PPIA, MFGE8, GDI2, DNAJA2, PSMA6, IGF2BP1, UPF1, SDCBP, PSMC5, PSMB1, PRNP, SCAMP3, PSMD13, EZR, MVB12B, PSMD8, PSMC6, RACK1, TFRC, FNTB, NEDD4L, HSPA8, PRPF19, PSMC4, VCP, CD99, PSMD7, AHCY, HSP90AB1, SH3GL1, NONO, PSMC3, NOP58, SLC1A5, PSMB4, FLNA, DYNC1I2, MYL6, RAD23B, CPNE3, PSMB3, VPS35, VPS37C, CFL2, MSH6, RPS4X, PSMC1, PSMB6, DNAJC7, CPNE8, ZC3HAV1, RPS13, MOV10, RACGAP1, PEF1, PSMD3, PSMD12, PSMD4, FN1, PSMA4, NSFL1C, DNAJA1, BAG5, DNAJB1, PSMB7, CD47, PSMD2, EPB41L2, PSMA1, ARRDC1, CHMP1B, NEFM, PSMB2, IMPDH2, CD46, PPP1CC, TOM1, STIP1, APOB
Column: LSA-2023-01972_TableS7.xlsx-CFL2_FL_vs_PR-Unnamed_2

Genes (12): PDCD6, TSPAN14, SMARCC1, NCSTN, ELAVL1, MTA1, CKAP2, NANS, STRAP, CLIC1, RAP1B, MLF2
Column: LSA-2023-01972_TableS7.xlsx-CSDE1_FL_vs_PR-Unnamed_2

Genes (186): PRDX1, YOD1, DNAJA2, WDR6, CDK1, EIF4G3, PSMC4, CC2D1A, EIF4E, PSMD12, PPIA, DHX9, PLAA, IRS4, CCT2, RTCB, STIP1, PSMA1, STXBP3, EIF3B, UBA1, PDCD4, ANXA5, NDUFB10, CNP, ZC3HAV1, GAPDH, PSMD14, DDX1, TRIM32, APOB, PSMB3, CD47, PSMA2, CCT4, DNAJA1, SRSF5, UBXN1, DNAJB1, RAD23B, PTP4A2, GLA, RTRAF, EHD4, HNRNPA0, EIF4A2, SDCBP, UCHL5, PSMD11, RAD23A, RHEB, CLIC4, TUBB, GNAS, PSMA3, DCD, TUBA1B, PSMD13, DNAJC7, HNRNPK, RPS4X, DHX30, RPL18, RPS14, CACNA2D1, ADRM1, VIM, EEF2, PKM, TOLLIP, CDC6, PSMC5, CACYBP, PSMB7, PTK7, RPS10, PPP1CA, PSMD3, EIF4A3, PSMD2, CSNK1A1, SLC1A5, RPS8, IMPDH2, SAMHD1, NANS, TRAFD1, YTHDF2, RUVBL2, DDX17, MOV10, EIF3L, NRP2, PHGDH, SND1, SRP14, GNB2, HNRNPUL1, TSLIG3A, CHMP4A, EIF4H, CHMP4B, PSMB5, CLIC1, CCT6A, RAB21, FASN, PSMA6, EIF4G2, HMGCS1, RPS18, UBXN6, DDX5, UBE3A, RPS3, MTHFD1, HSP90AA1, FUBP3, TSG101, SAR1A, CANX, EIF3I, NSFL1C, TXNL1, IGF2BP3, STAM2, CSDE1, PIP5K1A, YWHAE, PSMC2, CCT8, VPS35, ATXN2L, HERC4, EIF3F, CAPN7, PABPC4, CKAP2, MAP7D3, NEK2, CKB, RPS7, STX4, VCP, RPS2, EIF3A, EIF3E, TTLL12, HGS, RNF115, PSMD7, IST1, EIF4G1, HSP90AB1, DNAJC5, CD2AP, PSMD1, PSMC1, VPS4A, HRAS, PSMB4, HERC3, PSMD6, H4C1, RPL11, YBX1, DNAJB2, HNRNPM, VPS37B, PCBP1, RPS16, HSPA8, MVB12A, DHX15, MTA2, PSMC3, HNRNPH1, EIF4B, UPF1, PSMA4, OBSL1, NDRG1, FAF1, RPS24, PSMC6, RPS17
Column: LSA-2023-01972_TableS7.xlsx-EIF4A1_FL_vs_PR-Unnamed_2

Genes (75): RACK1, HSPA8, EHD4, HSP90AA1, MYH10, TCP1, MSH2, GNAS, SLC1A5, HSP90AB1, EZR, GNAI2, PDCD6, YWHAE, APOB, CCT5, WDR1, PSMB3, TARDBP, DDX20, VPS35, ANXA11, MLF2, PSMB4, STAM, PSMA3, ANXA5, RPS18, TOM1, SCAMP3, STXBP3, ANXA6, PPIA, CPNE3, KIF23, RPS3, PPP2R1A, MVB12B, DNM1L, NRP1, YWHAQ, VAMP3, XRN2, MSN, PEF1, UBE2M, CCT8, UCHL5, DARS1, PSMB1, GNG12, TFRC, RPL11, PSMA2, NEFM, CPNE8, IMPDH2, RPL28, PSMB6, MTHFD1, CORO1A, PSMA6, PRPF19, LDHB, PDCD6IP, PSMB7, ATP1A1, RPS9, GJA1, RPSA, RAN, RAD23B, HYOU1, COPA, GRWD1
Column: LSA-2023-01972_TableS7.xlsx-FNTA_FL_vs_PR-Unnamed_2

Genes (13): EIF3K, PTK7, TRAF2, CEP55, PLK1, ARRDC1, NUP205, HNRNPUL2, DAG1, CPNE3, VPS4A, CD2AP, PDCD6
Column: LSA-2023-01972_TableS7.xlsx-MAVS_FL_vs_PR-Unnamed_2

Genes (20): NSUN2, NRP1, PSMA7, RPL14, VCP, MLF2, GOLGA7, PCBP2, CNP, DNAJC7, AIDA, HSP90AA1, PSMA5, NSFL1C, PALS1, KIAA0319L, RFC3, STIP1, RAD23B, CBS
Column: LSA-2023-01972_TableS7.xlsx-NTR_FL_vs_PR-Unnamed_2

Genes (17): VCP, CD47, TRAFD1, ARRDC1, EIF4G1, GOLM1, MLF2, RDX, GIGYF2, EZR, DNAJB6, GDI2, PABPC1, CSNK1A1, ZNF598, HSPA8, TFG
Column: LSA-2023-01972_TableS7.xlsx-PAIP1_FL_vs_PR-Unnamed_2

Genes (20): MYH14, RAB5B, AMER1, JAM3, HSP90AA1, HSP90AB1, PSMB3, BAG5, TRAFD1, PDCD6IP, YWHAB, DDI2, RAD23B, IVNS1ABP, HSPA8, IMPDH2, VCP, TBC1D10B, TUBB4A, ZCCHC3
Column: LSA-2023-01972_TableS7.xlsx-PRPSAP1_FL_vs_PR-Unnamed_2

Genes (43): GALK1, PPIL1, CD2AP, CD63, GJA1, PSMD4, MOV10, HSPA8, HSP90AB1, PRPF4, SCRIB, MLF2, NSFL1C, VCP, LDHB, SLC1A3, PTGFRN, YBX1, EHD4, SLC39A10, GNAS, YWHAB, DDI2, RAD23B, TRAFD1, CNP, YWHAQ, GSK3A, RDX, YWHAE, IGSF3, CHMP3, RAD23A, ENO1, DNAJC7, HSP90AA1, GNAI2, YWHAZ, PPIA, IGSF8, CFL1, SMC4, PCBP1
Column: LSA-2023-01972_TableS7.xlsx-PRUNE_FL_vs_PR-Unnamed_2

Genes (51): GART, NCK1, CSE1L, HSP90AA1, FERMT3, RACGAP1, HOOK1, HSPA8, AHCY, CPNE3, TLN1, ARHGEF7, RPS8, PATJ, CNP, PPIL1, PSMB2, PARP1, TRIM27, MYH10, PSMA5, CDKN2A, MOV10, VCP, CPNE2, PLK1, PSMB1, PSMA7, GIT2, YWHAE, EIF4G2, DYNC1H1, GIT1, PAK2, STAM, RAC1, FLNA, FYN, ARHGEF6, SNRNP200, GAPDH, DDX5, FUBP3, DNAJC7, PSMB4, PPIA, CDK1, DNAJB2, MYH9, WDR1, RAD23B
Column: LSA-2023-01972_TableS7.xlsx-PXN_FL_vs_PR-Unnamed_2

Genes (211): MLF2, PDIA3, THRAP3, RPL6, VCP, CDK5, PSMB1, PSMA6, PSMD6, PSMB2, HSP90AA1, ENO1, HYOU1, EIF3H, MLF1, CPNE3, RPS11, DHX9, G6PD, SLC19A2, PTGFRN, PSMB5, GNAS, DDX1, CD46, PABPC1, PPIH, PRMT1, RACK1, PSMA5, CD99L2, IGSF3, YBX1, RPS2, PA2G4, IGSF8, DDX17, PSMC5, EHD4, YKT6, PCNA, PSMD1, HSPA8, UBXN1, ITGA4, PSMD8, MOV10, PSMD11, CDK1, ARF5, PSMD7, RAB8A, RPL9, CD276, CPNE2, ILK, F11R, VPS28, STIP1, BUB3, RPL11, RAB10, PTPRS, RPS9, LARS1, HRAS, PSMA4, CD99, PSMC4, PSMB6, SLC1A3, TUBAL3, PABPC4, ASS1, RPS18, ABCE1, PTP4A2, NSFL1C, SERINC1, PROCR, PPIA, TARDBP, TSLIG3A, EFNB1, PSMB3, FUBP3, RAB7A, NRP2, NEFM, MARCKSL1, YBX3, CDK9, EZR, STUB1, PSMB4, HSP90B1, YWHAQ, RPS16, TRIM32, ARRDC1, PSMC6, RAB14, DNAJC5, SPAST, MTHFD1, RPS14, UBQLN2, SUSD5, PSMD14, PSMB7, DNAJB1, PSAT1, POLR2A, TSPAN7, BAG5, HLA-B, CPNE8, HSPA5, GDI2, PSMD12, MARCKS, SLC1A5, UBE2L3, ANXA11, LDHB, DNAJB2, YWHAZ, RTCB, TUBB6, PSMC2, DHFR, APRT, PKM, RNF126, RUVBL2, TUBA1B, RAD23B, YWHAE, PSMA3, PDCD6IP, GANAB, CALM3, PSMA1, PCBP1, DCAF1, UBQLN1, MSN, MOXD1, PSMD13, CD151, PSMD2, RAD23A, PSMC1, GNAI2, RPL10A, DNAJC7, XRCC5, UCHL5, RRM1, SRSF4, FERMT2, EEF2, EPRS1, ANXA6, BROX, GOLGA7, PCBP2, PPP1CB, EIF3D, EIF4A3, CFL1, PRMT5, SMPDL3B, RPS3, RBM25, CACNA2D1, CHMP5, VIM, EIF3I, RAN, EPB41L2, PEF1, PSMA2, TTYH3, PDCD6, DNAJB6, ANXA5, RRAS2, PSMC3, IGF2BP1, RPL12, COPA, KIF23, HSP90AB1, STX4, SYNCRIP, PSMA7, GEMIN4, PPIL1, GNG10, TAGLN2, PHGDH, RHOA, CD63, MCM7, SLC6A15, CNP, MYL6, RHEB, YWHAB, EIF3A
Column: LSA-2023-01972_TableS7.xlsx-SPAST_FL_vs_PR1-Unnamed_2

Genes (180): EHD4, SCAMP3, RTCB, RALA, PSMD14, ARF5, PROCR, PEF1, MSN, CD99L2, CPNE8, TSLIG3A, RAD23B, HYOU1, VCP, IGF2BP1, UBQLN1, BSG, ENO1, CHMP4B, CPSF1, TLN1, CD46, PPIA, ANXA11, CPNE2, PCBP2, SMC4, PRPF4, FUBP3, NONO, PSMA3, CCT3, ACOT7, ATP6V1A, PSMA4, MCM4, DNAJC7, EIF3D, PSMB2, DDX1, PDCD6, PSMA6, RPL10A, ELAVL1, DHFR, MCM3, DIS3, IST1, IGSF8, DNAJB1, MTA2, CPNE3, PSMA5, CD81, POLR2A, G6PD, GCN1, MOV10, PSMC4, WDR6, HNRNPL, XRN2, VIM, RPL5, YBX1, HSP90AB1, GNAI2, SPAST, FARSA, PABPC1, PSMB4, RPS20, TSG101, PSMB5, STX4, CNP, HSP90AA1, RPS3A, GANAB, FAM120A, CCT5, SYNCRIP, TFRC, COPB1, IGF1R, HSPA8, GEMIN4, SLC1A5, GNAS, NTPCR, VPS37B, PPIL1, ARRDC1, MCM5, MARCKSL1, CAD, UPF1, PSMA1, PSMD1, HNRNPUL2, EIF3A, RAP1B, DHX15, EIF4G1, EIF3H, PRPF8, NUP93, MLF2, ATP1A1, ANXA6, PSMD2, PSMC2, ABCF2, PDIA3, STRAP, RAC1, MCM6, RHEB, PSMD6, HSPA4L, PCBP1, UBXN1, PSMD11, SLC19A2, AHCY, PSMC6, RPL12, HDAC2, MAGED2, DARS1, UBQLN2, LDHB, TTYH3, PSAT1, ILK, MYBBP1A, EZR, PSMB1, PSMD13, NAA15, PSMD8, EPB41L2, HNRNPM, HSPA5, TCP1, PSMA7, HSP90B1, STOM, FLNA, MARCKS, SUPT16H, PSMB7, TAGLN2, CCT2, TUBB4A, TSPAN7, SMC2, IRS4, CDK9, SAMHD1, PSMC5, PSMD12, SLC2A1, DHX16, SDCBP, PDCD6IP, DCAF1, TRIM32, MSH6, PSMC3, YBX3, CFL1, GOLM1, FXR1, HNRNPH1, LARS1, PSMB6, SMARCC1, SLC3A2
Column: LSA-2023-01972_TableS7.xlsx-SPAST_FL_vs_PR2-Unnamed_2

Genes (156): CDK1, MCM5, KIFBP, GAPDH, MCM6, SMARCC1, SEPTIN11, FARSA, SMC4, CSDE1, HSPA8, RAB10, RBBP4, YWHAB, ACOT7, ATP1A1, PPAT, ANXA5, TCP1, RRM1, COPA, RACK1, PTPRS, YWHAE, MCAM, RPS3, MCM4, ABCE1, FERMT2, CD82, PSMA3, ANXA6, CNP, PFKP, CD276, HSP90AA1, GMPS, XRCC5, HSP90AB1, TRIP13, RHOA, PA2G4, BUB3, MYBBP1A, DNAJC7, RPL11, CD63, CCT5, SDCBP, EPRS1, TRIM28, RPL22, BROX, IGSF8, PSMB1, PRPF8, CCT8, SERINC1, GOLGA7, STRAP, SF3B1, RBM14, ACTL6A, VARS1, RPS14, SNRNP200, TSG101, MAGED2, VIM, CD81, TUBB4A, GCN1, MCM2, PHGDH, CDK5, IGF2BP1, RUVBL1, RPS16, PTGFRN, FASN, PPIL1, RPS13, EIF3I, EEF1G, ASNS, PCNA, HRAS, RAB35, LARS1, SLC7A5, RAN, BSG, EIF4G1, SLC3A2, BAG5, ADH5, HNRNPL, VPS37B, EIF4A1, DHX9, FABP5, RNF126, TARDBP, CBR1, NAA15, NEFM, MCM3, SLC44A1, NSF, EIF4A3, RAC1, TUBA1B, RPSA, PSMA2, HNRNPM, PKM, RALA, STUB1, APRT, RPS2, PPP1CB, CSK, RAB7A, RPL18, SMC2, MFGE8, TUBB6, HLA-B, STIP1, DHX15, DDX17, RPLP2, COPB1, CCT4, EEF2, VPS28, SLC1A3, HNRNPK, RUVBL2, HNRNPH1, TUBB, CAD, CLUH, MTHFD1, RPS18, VCP, NONO, PSMB3, UPF1, TRIM32, PRMT5, MOXD1, PPIA, SLC1A5, MCM7, SUPT16H
Column: LSA-2023-01972_TableS7.xlsx-SPAST_PR1_vs_PR2-Unnamed_2

Genes (105): CLUH, CKAP2, CD109, ARRDC1, ARHGEF2, GYS1, PDCD6IP, CPNE2, NTPCR, RAB8A, MYL6, HTATSF1, VCP, PDCD6, CPNE8, SYNJ2BP, ZRANB2, RAB34, YBX1, PSMD2, UBQLN4, HSP90AB1, SKIC8, PSMD11, SMC4, MAP4K4, GNAQ, ANXA7, LRRC57, SNRNP200, STIP1, RTCB, ZC3HAV1, GFPT1, CPNE3, RAB10, DYNC1LI1, SLC39A6, SCAMP3, CNP, PSMB1, DNAJC7, HSPB1, AURKB, GATAD2A, HGS, STAM, TUBB4A, TRMT112, HSPA8, RANBP1, HYOU1, MYH14, YARS1, DDX1, ITM2B, NWD1, RAB1A, EPB41L2, PEF1, BCLAF1, UPF1, ANXA11, ALDH9A1, MOV10, KIF23, B2M, EIF4G2, UBQLN1, IGF2BP1, VPS35, MAP7D3, THRAP3, TRIM32, BROX, MYH9, HEATR1, GART, CACNA2D1, LDHB, GOLM1, RAB5C, ARCN1, WDR77, CHD4, HSP90AA1, CD2AP, SF3B1, CFAP410, MYH10, SMPDL3B, PCBP2, RAD23B, GALK1, PSMD1, PABPC1, RAB35, UBXN1, PSMC3, MLF2, DNM2, NSF, PPIA, ELAVL1, VIM
Column: LSA-2023-01972_TableS7.xlsx-TSC22D3_FL_vs_PR-Unnamed_2

Genes (28): RPS18, AURKB, SLC1A3, RPS7, IST1, FLNA, RPL4, SNRPD3, EEF1G, BCLAF1, RPS5, PACSIN3, STAM, HSP90AA1, HSP90AB1, STIP1, DNAJC7, HYOU1, DDX6, KPNB1, ERH, ACO1, VCP, MCM6, CORO1A, MITD1, HSPA8, RAB21
Column: LSA-2023-01972_TableS7.xlsx-UBAC1_FL_vs_PR-Unnamed_2

Genes (24): VCP, MSN, TUBA1B, TSG101, TUBB, CACNA2D1, SLITRK5, VIM, IMPDH2, SNX9, PABPC1, HERC1, HNRNPK, PKM, RPL11, TARDBP, CHMP4B, GPS1, PTGFRN, HSP90AA1, PPIL1, HSP90AB1, AMER1, MYL6
Column: LSA-2023-01972_TableS7.xlsx-UBE2M_FL_vs_PR-Unnamed_2

Genes (29): BAG5, VPS35, CD2AP, PEF1, ENO1, LDHB, GNA13, RDX, ARRDC1, SLC7A2, TFG, CORO1A, STIP1, PDCD6, DNAJC7, ANXA11, YWHAE, IGF2BP1, KIF21A, UPF1, HSP90AA1, HSP90AB1, SCARB1, HERC3, YBX1, PCBP2, RTCB, HSPA8, RACGAP1
Column: LSA-2023-01972_TableS7.xlsx-UBXN6_FL_vs_PR-Unnamed_2

Genes (85): PSMD6, MCM3, EEF2, SRSF1, PSMD4, EPRS1, PSMC3, FN1, MFGE8, PRMT1, MAGED2, CSDE1, MCM6, PSMC1, CPNE3, HSP90AA1, ANXA6, PSMD11, RPL9, PSMA2, PSMD3, DHX9, HSP90AB1, UCHL5, VCP, PSMB6, NAPA, RPL6, TRIM32, TXNL1, COPB1, ITM2B, PSMB4, PSMD13, MYH9, PPP1CB, ANXA11, UPF1, RRM1, VARS1, MYH10, CPNE8, PSMD1, IGSF8, BAG5, SSRP1, HNRNPA0, USP14, MLF1, ATP6V1A, EEF1G, PDCD6IP, RACK1, LARS1, TARDBP, MCM7, PSMD12, PSMA1, RBBP4, PSMC6, PSMB5, EIF3I, PDCD6, EIF4A3, IGF2BP1, STIP1, HNRNPM, UBXN1, PHGDH, CPNE2, PSMC5, RAD23B, TRA2B, FARSA, ARRDC1, CDK1, PSMA3, PEF1, SCAMP3, DNAJC7, DDX17, RAN, MTHFD1, PSMC2, HSPA8
Column: LSA-2023-01972_TableS7.xlsx-UCHL1_FL_vs_PR1-Unnamed_2

Genes (144): CPNE2, RACK1, MCM7, EEF1G, HSP90AA1, PSMB3, SMC2, RPS14, EIF4A3, VARS1, TENM3, ASS1, MYH10, USP14, PSMC3, RPS3, RPS3A, ANKRD13A, FARSA, RPL9, RPL11, HNRNPH1, PSMB7, TSG101, EIF3B, PSMD12, COPB1, PSMB6, NAPA, PSMC6, ANXA6, EIF3A, TTYH3, UCHL5, MLF1, CPNE3, ACLY, ALDH9A1, PSMB5, MFGE8, SKIC8, PSMC2, PDCD6IP, ACTR1A, PSMB1, TXNL1, HSPB1, MTHFD1, COPA, ANXA11, PSMC1, MCM5, PSMD1, LARS1, DOCK7, DHFR, SCAMP3, ARRDC1, HSP90AB1, RPS2, PSMB4, PSMD4, AHCY, PSMC5, COPG1, PRMT1, RPS13, VCP, AURKB, RRM1, PSMC4, IGSF8, TRIM32, PDCD6, GAPDH, CPNE8, MCM6, MATR3, RBBP4, RPS25, HNRNPK, TARDBP, CDK1, UBXN1, PSMA1, HNRNPA0, PSMA4, TUBB6, RPSA, WDR36, RTCB, RPS9, RPS4X, PSMD11, PSMD6, MCM3, MYH14, EIF3I, TUBAL3, NSF, RPS11, RAD23B, IGF2BP1, PSMD3, IMPDH2, SND1, GCN1, OCLN, FABP5, MCM4, RNF126, EPRS1, POLR1C, PPP1CB, EEF2, RUVBL1, RAN, CSDE1, PSMA3, PCBP1, SF3B6, SDCBP, SRP68, ATP6V1A, EEF1E1, PHGDH, RPL6, MYH9, PSMA2, DHX9, BUB3, ELP1, RPS18, DNM1L, PKM, EIF4G1, PEF1, IST1, PSMD13, MVB12B, EIF3F, HNRNPM, DDX17, ABCE1
Column: LSA-2023-01972_TableS7.xlsx-UCHL1_FL_vs_PR2-Unnamed_2

Genes (21): EIF3A, SRP68, EEF1E1, PSMC3, PSMC5, RPL6, PSMD3, ACTR2, SRSF7, PSMD12, ELP1, RPS6, OCLN, PSMC2, CACYBP, VCP, DNM1L, WDR36, SF3B6, PSMC1, PSMD6
Column: LSA-2023-01972_TableS7.xlsx-UCHL1_PR1_vs_PR2-Unnamed_2

Genes (43): RPS18, F13A1, SUPT16H, S100A9, UBXN1, UPF1, MKRN2, PCBP2, YBX1, FAF1, RPS13, PFN1, PRMT5, PABPC1, PLAA, IGF2BP1, DDI2, MYH9, RPL6, RAD23B, MYH10, TRIM32, CUEDC1, HSP90AA1, ZC3HAV1, TRAFD1, DNAJB6, YOD1, S100A8, CD46, MYL6, MOV10, EIF4E, YWHAE, AIDA, RAP2B, HSP90AB1, CD47, NSFL1C, RPS4X, PSMD12, PABPC4, DNAJC5
Column: LSA-2023-01972_TableS7.xlsx-ZFAND1_FL_vs_PR-Unnamed_2

Paper: PMC10267514 (part 4 of 4)
